Paper: PMC11298088 (part 1 of 3)
Gene lists read by software from the paper's tables and supplementary files (Rummagene). Names were converted to human gene symbols, whatever the organism studied; row order is not kept.

Column: 12967_2024_5503_MOESM1_ESM.pdf-1-VWF
Genes (11): TNFRSF17, CD19, CD38, MME, SDC1, CX3CR1, CD68, CD163, PECAM1, MZB1, FGFBP2

Column: 12967_2024_5503_MOESM2_ESM.xlsx-Sheet1-Supplementary_Table_S1_T_cell_proliferation_geneset
Genes (155): ANAPC7, YWHAQ, BUB3, CCNB3, CDKN2C, E2F3, EP300, BUB1, PKMYT1, CDKN2B, MCM6, CDC14A, CDK7, MCM7, CCND2, DBF4, SMAD3, CDC27, CDKN2D, TTK, CDKN1A, DNA2, BUB1B, CCND1, ANAPC10, PRIM2, RFC1, POLE3, HDAC1, MCM3, RBL1, PRKDC, SMC3, CDC14B, RPA4, POLD4, CREBBP, RFC2, CCNB1, CDC7, FEN1, CDK1, MCM5, CDC25C, CCNE1, ORC1, POLD3, POLA1, ESPL1, MCM2, RPA1, ORC5, POLA2, CCNA1, E2F1, CUL1, SMC1A, CCND3, CDC20, RFC3, CHEK2, RFC5, CDK2, RNASEH2A, HDAC2, FZR1, GADD45B, CCNB2, YWHAG, TGFB2, CDK6, SMAD4, MCM4, PTTG1, MAD1L1, TP53, PCNA, CDC45, POLD2, TFDP1, SMAD2, YWHAB, RAD21, CDKN1B, MYC, SKP2, CDC26, ANAPC13, ORC2, POLE4, SMC1B, MAD2L2, STAG1, ANAPC16, RNASEH1, YWHAH, MAD2L1, RB1, RPA2, ORC4, TFDP2, POLE, ATR, SKP1, YWHAE, CDC25A, MDM2, WEE1, POLD1, SFN, PTTG2, CCNH, CHEK1, GADD45A, CDC6, RBL2, RPA3, SSBP1, RBX1, ORC6, PRIM1, ANAPC15, ABL1, CCNE2, E2F2, CDKN2A, CDK4, E2F4, CDC25B, CDC23, TGFB1, POLE2, PLK1, CCNA2, ANAPC2, LIG1, GSK3B, ANAPC1, RNASEH2C, ZBTB17, YWHAZ, ORC3, STAG2, CDC16, ANAPC11, GADD45G, CDKN1C, RNASEH2B, E2F5, WEE2, RFC4, ANAPC4, ANAPC5, TGFB3, ATM

Column: 12967_2024_5503_MOESM3_ESM.xlsx-Supplementary_Table_S1_The_mul-Unnamed_1; 12967_2024_5503_MOESM3_ESM.xlsx-Supplementary_Table_S1_The_mul-Unnamed_2
Genes (7): LAG3, KLRC1, TIGIT, PDCD1, CD38, VSIR, CTLA4

Column: 12967_2024_5503_MOESM6_ESM.xlsx-CD8_T_cells-gene
Genes (611): SLAMF1, STMN1, PAK2, RNF213, CAPZB, ACTR2, LIMD2, ARHGEF6, CD52, FKBP1A, EIF3L, EIF6, MGAT4A, SPEN, UTRN, CD82, EIF4EBP2, CCL4, ATM, H2AX, HSPA1A, CCR6, MAN1A1, PRKCH, ABRACL, RBPJ, LCK, C12orf75, RBL2, AQP3, RPS29, RPS21, VPS13C, GPR65, TNFRSF25, PAXX, SOCS3, PSMB9, SLC38A2, RPS6KA3, TNFAIP3, PYHIN1, SMC1A, EEF1B2, CD63, ENTPD1, STK38, RALGAPA1, CLDND1, NKG7, RGS1, FKBP11, IFITM2, CXCR4, IL32, NLRC3, HLA-DPB1, LAPTM5, RGL4, EEF1A1, CSK, TUBA1C, RORC, JUNB, ATP5F1E, SEPTIN2, CD244, UCP2, ERN1, LAMP1, IKZF3, PTPRC, S100A11, RPL3, SET, RPS3A, ODC1, CSNK1A1, PLEKHF1, SERTAD1, PPP2R5C, RPS3, DDX17, FNBP1, PHLDA1, RBMS1, TOB1, HSPE1, CCR7, TLN1, ASB2, MCL1, RPL30, EVL, RASAL3, CELF2, RPL14, LGALS1, IMMT, ACTB, DDIT4, GABARAPL1, COTL1, TRIP12, LITAF, SAMD9, RAB8B, CISH, HSPD1, KLRC1, CDK2AP2, GLCCI1, TBL1XR1, TMED10, HLA-DRB1, SLA, JAML, PPP1R15A, TUBA1B, STK24, RPS20, RPS27L, SH3BP1, CCL4L2, YWHAQ, SPRY1, RIPOR2, FOS, UBE2L6, SEPHS2, RASSF5, HSPA5, RUNX2, CCNH, ABI3, ARHGAP9, GPR171, SF1, HIPK2, OSTM1, CD3D, FOXO1, NAP1L1, CDC42EP3, ITGAE, TENT5C, PFN1, UBASH3A, CD55, CDKN1A, TMSB10, DUSP2, GPRIN3, TRIM8, ITGA4, CAMK4, TNF, SRGAP3, GIMAP4, KLF6, CTSC, NAA50, RPS23, RPL11, MYLIP, RHOC, DCXR, SMARCA2, ZFP36L1, KAT6B, TSC22D3, RUNX3, CD96, HMGN1, ATF7IP, IDI1, COMMD8, SAMD3, RPL10, RPSA, KLF2, GIMAP7, MCUB, MGAT1, CXCR3, MAEA, DUSP1, PPDPF, EFHD2, SAT1, MKNK2, LSM14A, PTPN22, LTB, CD27, HLA-A, CKLF, PRP4K, MAF, GZMM, TPT1, TUBB4B, HMGN3, SIRPG, VDAC1, SH3KBP1, IL12RB1, HLA-DRA, BST2, IP6K2, PRDM1, ZYX, SLAIN2, SLC7A5, EGR1, RPL6, LYAR, RPL27A, HSPH1, SYNE1, OASL, TANK, ATP1B3, ZAP70, LPIN1, TXNIP, DAPK2, ZFP36L2, CERK, HSPA8, TCF7, RPL7, SELENOT, GZMK, ARPC1B, ARAP2, ABLIM1, DENND1B, H3-3B, SMAP2, CSRNP1, RPL26, WAC, PIM2, SQSTM1, CCDC107, RGS2, HLA-F, PTPN7, CMPK1, LPXN, IFI6, PTPN11, IL7R, KDM6B, INTS6, HLA-C, ANXA2, FOSB, CCL20, RPS6KA1, CD69, PTMS, RGCC, CLIC3, TALDO1, DERL1, ERBIN, UBB, CMC1, RSRP1, ITGB3, KLRB1, LDLRAD4, ACTR3, PDIA3, SH3BGRL3, PTPRCAP, FDFT1, GLS, GBP5, TNFSF14, CDV3, TRIB2, EID1, PHF3, NR4A1, RGS21, MACF1, TAGLN2, HSP90AB1, RPL13, LIMS1, CAPG, RPL18, YPEL3, ACTN4, CTSW, RNF19A, S100A4, ID2, APOBEC3G, WIPF1, GADD45G, CST7, NEDD9, SYNGR2, JAK3, RPL23A, PDE4D, IFRD1, TGFB1, NCKAP1L, HCST, PBXIP1, LPIN2, CD3G, PGK1, KIF5B, ARL6IP1, KLRD1, FTH1, BTN3A1, TFF1, PGA3, NCR3, IL10RA, RPL5, PHTF2, RPL39, PDIA6, SH2D1A, ITM2A, CD6, TC2N, PPP1R10, APMAP, ATP5MC3, AHR, RPS13, LMTK3, DMTF1, TOX, G3BP1, CCL5, ANKRD28, ACP5, CTBP1, CXCR6, ATP10D, CD8B, OSTF1, SF3B4, SEPTIN6, PTTG1, CNN2, ZBTB38, IDH2, ANXA1, TBC1D10C, ODF2L, RPS7, SLC38A1, LBR, TRIM22, ADD3, TLE4, CCSER2, BAX, PSME2, HEXIM1, AOAH, TAGAP, ARHGEF7, ERGIC3, BCL2, FUS, S100A6, STN1, TNFSF9, RPS10, PHYKPL, ZC3H12A, FXYD5, RHEB, STK17B, CTSH, PIN1, ETS1, PRF1, DEK, EEF1G, TIGIT, WDR1, TUBA1A, CHMP1B, RESF1, RNF149, BTG2, PDCD1, ANXA11, TNIP1, RPS8, FABP5, TNFRSF1B, CALCOCO2, XCL2, FAM50A, KLRK1, GCC2, ARID5B, HDLBP, ITM2C, RSBN1, RPL13A, MIS18BP1, UBE2S, EPB41, HSPA1B, CD44, ITGB7, RPS14, KDM5B, PLEK, CAP1, ATP2B4, IQGAP2, CD5, IER5, PAG1, TMEM123, TSEN54, SEPTIN1, SERPINB9, PTPN6, TMIGD2, XCL1, ABCB1, EIF3E, DUSP16, NR4A2, EIF3G, GBP1, TECR, SPTY2D1, AUTS2, GRAP2, BMAL1, NEU1, RUNX1, JUND, SPOCK2, ZNRF1, IFITM1, ANKRD10, KLRG1, PDIA4, SARAF, PIM1, OXNAD1, TUBA4A, ARHGAP25, MYO9B, SASH3, VIM, DNAJB1, STAT1, LCP2, GLIPR2, ITPR2, JUN, COX8A, GZMB, DNPH1, AKAP13, SKIL, GADD45B, RPS27, RORA, RPL17, TOMM20, ALOX5AP, HECTD1, LYST, XBP1, BRD2, FOSL2, RPS12, MYL12A, HOPX, ZNF683, HLA-DRB5, IFNG, TMEM167A, HELZ, ANKRD44, CTLA4, RGS14, NFATC2, SAMSN1, FYCO1, RPS2, DENND2D, SRSF7, RAC2, SLK, CD7, ITPR1, TFRC, LMO4, DDX3X, NFKBIA, HSP90AA1, SFPQ, ZBTB35, UBC, CIRBP, ZFP36, GKN1, HNRNPA3, CREM, PLAAT4, RAP1B, PRNP, RPLP0, HMGN2, TSPYL2, LIME1, DNAJB11, RPS15A, GYG1, MAPRE2, IFITM3, ARL2BP, ARID5A, ATF4, GZMH, ATP1A1, IL17A, PNP, LGALS3, NFAT5, PABPC1, BATF, ZEB2, MLEC, PCBP2, PPP1R18, RPLP1, DSTN, EZR, MYADM, GYPC, IL16, HLA-DPA1, PSD4, UHMK1, NGFR, RAP1A, RGS11, ITGB2, S100A10, ITGA1, PIK3R1, CD84, GPR174, GPR25, DUSP4, CMTM6, TNFRSF1A, CITED2, DNAJA1, BHLHE40, EIF2S3, IVNS1ABP, RAB11FIP1, CAPZA1, SYTL3, IDS, RASSF1, NFKBIZ, CLIC1, RNF167, MIEN1, NCOR2, CD74, MAP3K8, IER2, YWHAH, PRDX2, ARPC2, BTN3A2, DHRS7, ISG20, PTGER4, OFD1, FCMR, HLA-DQA1, SEPTIN9, PCBP1, TPM4, ST8SIA4, JAK1, RPS25, CYTIP, INPP4B, SYNE2, PNRC2, POLR2A, GZMA, ARPC5L

Column: 12967_2024_5503_MOESM6_ESM.xlsx-CD8_T_cells-gene_1
Genes (602): ATP1A1, TLN1, HMGN3, RPS10, ARL2BP, PGK1, IVNS1ABP, RBL2, EFHD2, ST8SIA4, CMC1, RPL23A, HLA-DPB1, SLC38A2, HLA-DRA, CCL5, CD74, RGL4, SMARCA2, CDV3, ODF2L, TMIGD2, SET, RGCC, SH3BGRL3, GRAP2, PRKCH, NLRC3, PRDX2, CLIC3, GPRIN3, SLAMF1, SASH3, SEPTIN2, MCL1, CIRBP, ZYX, EZR, S100A4, ARID5B, MYLIP, POLR2A, CD96, CXCR3, H3-3B, CD6, FYCO1, KLF2, CLIC1, SAT1, ABRACL, PDE4D, AUTS2, CCL20, HEXIM1, CDC42EP3, STMN1, HLA-DRB5, DUSP2, RPL6, LBR, TSC22D3, SAMD9, FDFT1, LPIN1, ARHGAP9, TNFRSF1A, IL32, TIGIT, CTBP1, ARL6IP1, GADD45B, CD69, RPL3, SPOCK2, PRNP, GCC2, PHLDA1, ASB2, ODC1, LAPTM5, CTLA4, HECTD1, ZNF683, DHRS7, LPIN2, RAB11FIP1, FTH1, UBASH3A, MACF1, RPS27, RPS25, OSTM1, TC2N, BMAL1, TMED10, NFKBIA, ENTPD1, CTSH, ATF4, CAMK4, RNF149, NR4A1, PIK3R1, RGS2, RASAL3, BHLHE40, PTTG1, GZMM, ZC3H12A, CD55, PTMS, TRIB2, RNF167, DDX17, ANXA1, MCUB, PPP2R5C, LGALS1, SELENOT, HNRNPA3, TRIP12, BATF, ABLIM1, FKBP1A, XBP1, VIM, HIPK2, RUNX1, PDIA4, KDM5B, ATP2B4, NCKAP1L, SMC1A, PTPRCAP, SRGAP3, RBPJ, G3BP1, ARHGEF7, HMGN1, PHYKPL, SEPHS2, VPS13C, ZNRF1, FABP5, SRSF7, LCP2, LYST, RPS27L, CAPZB, CCL4L2, ITGA4, HCST, IFI6, EIF3G, TNFAIP3, PGA3, GLS, NCOR2, JAK3, PCBP1, DUSP4, SPTY2D1, RAB8B, ARHGAP25, MAPRE2, RIPOR2, CITED2, ARID5A, RPL17, TPT1, CAPG, ATP10D, PRP4K, RPS14, LIMS1, PCBP2, IL16, BCL2, LCK, IL7R, RESF1, ZEB2, SQSTM1, FOSB, GPR65, NAA50, RPS2, MAN1A1, RBMS1, RPS8, DENND2D, HSPE1, EEF1A1, RPL26, PTGER4, RAP1B, ACTR2, DNAJA1, RPS29, CSK, UBE2S, ABI3, ARAP2, PTPN11, CSNK1A1, CERK, RPS13, MIS18BP1, ATP5F1E, S100A11, MIEN1, PTPN7, TMEM167A, SH3BP1, CD44, TMEM123, KLRK1, ABCB1, LIMD2, MLEC, TLE4, BAX, TOX, STK24, FXYD5, PRDM1, HSPA1A, UHMK1, TAGAP, IL10RA, PIM1, ANKRD28, EID1, PLAAT4, DENND1B, CNN2, CLDND1, WDR1, PSME2, DMTF1, SAMSN1, IFITM2, COTL1, MAEA, LGALS3, CD27, LITAF, SEPTIN6, CCSER2, RPL13, ACTB, ANKRD44, STK38, HLA-DRB1, GBP1, GZMH, CTSW, CMPK1, GLIPR2, RNF19A, TMSB10, S100A6, NFAT5, RPL13A, ZAP70, BTN3A2, GPR174, ERGIC3, EGR1, KLRC1, HLA-A, RPL7, RPS6KA1, RPS7, GLCCI1, TUBA1B, LYAR, FOS, XCL2, SARAF, OXNAD1, LTB, PFN1, PNP, CTSC, TRIM8, GYG1, IP6K2, S100A10, CDK2AP2, UBC, RASSF1, HELZ, CISH, SLC38A1, LDLRAD4, RGS1, RHOC, CCDC107, ACTN4, CKLF, RPL30, HSPA1B, STN1, CELF2, RPS3, IMMT, TNIP1, TNFRSF25, ZBTB38, RSBN1, PABPC1, PSMB9, EIF3L, NAP1L1, CD52, NEU1, DCXR, IDI1, TOMM20, EEF1G, AQP3, SERTAD1, UBB, ALOX5AP, BRD2, FKBP11, ITM2C, SLA, UTRN, RUNX2, LIME1, PLEK, EPB41, CSRNP1, ATP5MC3, FAM50A, RPL11, SYNE2, PPP1R15A, GPR25, TNF, TUBA1A, PPP1R10, JUNB, KAT6B, DERL1, TFF1, ZFP36L1, GKN1, LMO4, SKIL, RPL10, ATM, PTPRC, GIMAP7, INPP4B, RPLP1, HLA-DQA1, RPSA, GABARAPL1, XCL1, IDH2, SPEN, OFD1, ANXA2, BTG2, JAML, DUSP16, ATP1B3, GIMAP4, GADD45G, MYL12A, IER5, NEDD9, ISG20, IFITM1, NFATC2, PSD4, ANKRD10, ADD3, IL17A, RORA, ARPC2, RSRP1, MGAT1, GBP5, RAC2, TAGLN2, HDLBP, RPL18, CCL4, PIM2, ITM2A, IDS, SAMD3, FCMR, PRF1, UCP2, TPM4, RPS12, TUBA1C, HSPD1, ITGB7, TALDO1, BTN3A1, YWHAQ, ERN1, CMTM6, KLRG1, MYO9B, IER2, CD7, HMGN2, EIF2S3, VDAC1, KIF5B, STK17B, INTS6, TOB1, HLA-DPA1, RPL5, SEPTIN9, TGFB1, BST2, AHR, PAK2, KLRD1, TCF7, YPEL3, CD82, KDM6B, HSPH1, ZFP36, HLA-C, SMAP2, APMAP, CAPZA1, CCR7, CST7, CCNH, IQGAP2, SF1, FUS, SPRY1, CHMP1B, TBL1XR1, TUBA4A, SEPTIN1, DAPK2, GZMB, DDX3X, ITGA1, EIF3E, JUN, GZMK, RAP1A, EEF1B2, JUND, CCR6, CD5, TSEN54, CD84, HSP90AB1, NFKBIZ, PNRC2, SFPQ, IFNG, PLEKHF1, MKNK2, YWHAH, IKZF3, DUSP1, UBE2L6, PHF3, ID2, KLRB1, COMMD8, HOPX, CALCOCO2, APOBEC3G, ITPR2, GYPC, PAXX, PDCD1, RPLP0, MAF, RUNX3, AKAP13, DSTN, SLAIN2, CAP1, FOSL2, IFRD1, KLF6, PBXIP1, ZBTB35, SYNGR2, PIN1, IL12RB1, HSPA5, ITGB2, RPL27A, SOCS3, FNBP1, DDIT4, ARPC5L, SERPINB9, TENT5C, TRIM22, SYNE1, SH3KBP1, RPS20, CD3G, SLK, CXCR4, SH2D1A, SF3B4, ACP5, GZMA, RHEB, RPS23, GPR171, PYHIN1, JAK1, TSPYL2, COX8A, ITGAE, NKG7, DNPH1, MYADM, RPS6KA3, HSP90AA1, ZFP36L2, SYTL3, FOXO1, RPS3A, WIPF1, STAT1, CD244, TUBB4B, NCR3, CREM, EVL, ITPR1, PDIA3, NR4A2, SLC7A5, ARPC1B, IFITM3, TXNIP, LPXN, PHTF2, RPL14, MGAT4A, CD8B, LSM14A, HLA-F, OASL, LAMP1, RASSF5, EIF6, PDIA6, PAG1, ARHGEF6, RPL39, PPP1R18, OSTF1, PTPN6, TNFSF9, TBC1D10C, MAP3K8, TNFRSF1B, WAC, TANK, ATF7IP, CXCR6, RNF213, ETS1, HSPA8, C12orf75, TNFSF14, EIF4EBP2, PTPN22, CDKN1A, CD3D, ERBIN, DNAJB1, RALGAPA1, SIRPG, PPDPF, CYTIP, RGS14, H2AX, DEK, AOAH, TECR, RORC, RPS15A, CD63, ACTR3

Column: 12967_2024_5503_MOESM6_ESM.xlsx-CD4_T_cells-gene
Genes (1350): DNAJB1, VMP1, PPP1R15A, PRPF38B, DOK2, ATP8B2, ABRACL, COA1, RPS28, BLOC1S1, RPS12, ACTB, ESYT2, ANKRD10, NFAT5, PMVK, CLEC2B, KLF2, RGS22, SEMA4D, CIRBP, APOBEC3C, CMPK1, UBE2G1, RGS1, DDX5, XBP1, RBBP6, TCF7, ANKRD11, HNRNPA2B1, RGS21, SLA, PNRC2, MAF, ICAM2, S100A4, CAPZA1, POLR2G, TESPA1, SEPTIN1, ARL4A, SLAMF1, ATOSA, PRKCH, EML2, AHR, CD27, NCOA3, LEF1, REEP5, STARD7, FAM53B, RNPEPL1, SMARCA2, IFI6, NLRP1, ITK, SQSTM1, PIM3, RPS6KA3, GPSM3, MAEA, IFI35, CASK, LY6E, TXNIP, IL2RA, TRAF3IP3, CSF1, PLSCR3, NEK7, PNP, TIA1, TIMP1, NCF4, RPL23A, IKZF2, UFC1, USP15, GLRX, GK, SLC3A2, INPP5D, NGFR, THEMIS, SPG11, GAPDH, ZNRF2, PIP4K2A, ITGAE, GLUD1, NUP58, EHMT1, CALM2, AZIN1, SEPTIN6, GPI, MBP, MAN2A1, S100A11, TRAF3, CRY1, SIAH2, ATP2A2, RASA3, RBL2, PTEN, RAD23B, UXS1, SUZ12, ST8SIA4, NOP58, RAB10, CEMIP2, CDK13, RNF187, EIF4G3, IER2, TOP1, FCMR, HNRNPLL, HSPE1, ZFP36, FKBP1A, ARID5B, PTPRA, TYMP, PYHIN1, HSPA1B, TRIM22, FOXN3, SDF4, KAT2B, NSD3, RGS11, ATOX1, IL7R, HLA-DPA1, LAPTM5, FTH1, PFKFB3, RBPJ, DIAPH1, H2AX, TNFRSF9, CDV3, RPL31, RPL18, HNRNPUL1, OCIAD1, CDC42SE1, SAP18, KIAA0319L, NDUFAF3, LCP1, PRKAR1A, AKNA, MYADM, RPS19, CDKN1A, CFLAR, EEF1G, HLA-DRB1, RPL13, AHSA1, RAB21, AKAP13, TPP2, SFT2D1, HSPA5, SYTL1, RPL10, RPL8, PHACTR2, ARID4B, TLN1, PDE4B, FOSL2, NHERF1, KLF6, NUDT5, PARP1, SLC9A9, DENND2D, SUPT4H1, FYN, RASGRP1, ANAPC5, PDCD7, TUBA1B, ARHGAP30, SCML4, RPLP2, ABCC1, STK24, CERK, CLEC2D, ANP32A, USP36, SAMD9L, RHBDD2, OPTN, TOX, SAMD9, IL2RB, RPL10A, PSMB3, ICOS, BOD1L1, PPP1R12A, NCOR2, PSAP, CD69, HLA-A, DDX24, TNFAIP3, ADD3, JARID2, PSIP1, PELI1, MBD2, RACK1, MCUB, DNAJB9, REL, NFATC2, UTRN, FURIN, TBL1XR1, EMB, ATP5MG, TRERF1, USP4, DUSP1, SYNGR2, CCL5, RASAL3, METTL8, TXNDC17, PTPN1, TENT2, LAP3, SASH3, PHPT1, RPS6, NBEAL2, CNIH1, BABAM2, AFF4, COX8A, FDFT1, RPS15, KDM5B, CYRIB, PTTG1, CORO1A, CD164, ARGLU1, ANXA5, ARL4C, IRF7, ARAP2, RPL18A, GTF3A, GIMAP6, FOXO1, TAP1, HUWE1, ICA1, CSNK1D, KMT2E, ESCO1, ANAPC16, IPCEF1, PPID, FAS, LDLRAD4, TMEM167A, G3BP1, ABI3, HMOX2, MED29, NDUFS8, GZMA, CLINT1, LAYN, YPEL3, UQCRC2, CD28, SMCO4, PPM1M, RPL15, HELZ, RANBP9, TP53BP1, GNG2, S100A6, FOS, SFPQ, CDC42EP3, RPL32, NMB, SARAF, MDM2, RHOH, ARHGEF7, ATP1B3, TMSB10, CCND2, CMTM3, LMNA, GLCCI1, PIK3CD, TSC22D3, CBX3, RPL17, ATP2B4, ATXN1, DOCK10, RNF167, TNIP1, NOSIP, ELK4, HSPA1A, RABGAP1L, CD74, STAT5A, PSMB8, CYLD, UBE2B, MAP2K3, SH2D1A, RPS29, BDP1, BHLHE40, TANK, PRDM12, PASK, SKAP1, CD82, UBALD2, ARFGEF1, FABP5, HPS1, FNBP1, FLT3LG, NCOR1, SMC3, NOP53, ADAM19, NUMA1, GBP5, CST7, MYCBP2, PSMB6, PIM2, CLIP1, SOD2, TLR1, ATP5MK, GLG1, HNRNPU, LIME1, GALM, ERN1, IL10RA, CISD3, JPT1, SRRM2, RLF, SAMSN1, SPATS2L, CLDND1, NT5C, APLP2, RABAC1, SYTL3, SPTY2D1, RPS9, R3HDM4, TRAF1, SNX20, ZC3HAV1, PTPN2, NAP1L4, CFL1, TNFSF14, PRDX1, FOXP3, IST1, EFHD2, ECT2, S1PR4, OFD1, ELOVL5, EIF3L, TNFRSF18, ACADVL, SEL1L3, SPTBN1, JAK1, NSMCE3, RPL6, FMNL1, FLNA, SLC7A5, MYL12B, GOLPH3, MAP2K2, SLK, LGALS3, CD79B, C12orf75, ELMO1, ZBTB1, RAB8B, CTCF, HS3ST3B1, TFRC, ADI1, ATF6B, CCDC50, P2RY10, BIN2, SPN, CD7, AP2S1, HPGD, ARPC1B, NFKBIZ, RPS24, OSTF1, IL12RB2, DNPH1, NFATC1, FYB1, PACS1, CALM1, CD99, NECAP2, MXD4, PDE7A, CNST, MTHFD2, MOB3A, LAT, ELK3, ADAM10, TP53I13, STK38, NCK2, DNAJA1, SNX6, CARD16, HSPH1, SMC5, BTG1, TAX1BP1, ACTR2, TNFAIP8, SYTL2, PRDM2, CCR7, MEF2D, CSK, AHI1, BST2, ATP13A3, UBA52, RGCC, LEPROTL1, UHRF2, ATP5MC3, CCM2, RPL19, PDS5A, TNFRSF4, EID1, CD247, FRMD4B, AFTPH, RPS3, FAU, FLI1, GPR25, RPL13A, MALT1, IL4R, ZFAND5, HIPK1, CISH, PDCD1, PARK7, LTA, AAK1, LTB, VOPP1, ATP5IF1, UHMK1, RPS20, GOLGA8B, FAM50A, RPL36A, SH3BP5, ECH1, CTSH, CDC25B, EIF3A, RSRC2, RCSD1, SELENOT, ITGAL, PLEKHF1, WIPF1, STAT1, SPAG9, EEF1B2, STIP1, EMP3, ZNF267, SEPTIN9, CTBP1, TOMM7, DUSP2, USP48, MAP3K11, ARL6IP1, MRFAP1, RILPL2, TRIM69, PPIB, TRPS1, SMG1, TNFSF8, LENG8, RBMS1, RHOC, LMO4, RPL12, IL17A, STOM, CREM, UBE2N, ARF6, COPZ1, IL2RG, SP100, GPR65, RPS17, ESYT1, RALGDS, NDUFV2, CRIP1, PARVG, OAZ1, IDH2, SEC61B, YTHDF2, ARHGAP15, COTL1, BPTF, CCNH, RPS4Y1, MAP3K4, PTPRC, SRSF3, RIOK3, STAM, MGAT4A, SYNE1, RPS14, SLC5A3, GSTP1, CAB39, TBC1D10C, FKBP11, DUSP5, TRIP12, FAM111A, EGR1, TMPO, RPS10-NUDT3, SERTAD1, NUB1, CNOT6L, ZNF292, CTDSP1, CHORDC1, AGFG1, MARK3, BBLN, CD55, BTG3, TUBA1A, CTSZ, RPS25, EZR, HOOK2, RFTN1, HMCES, TNFRSF1B, REXO2, MBD4, LIMD2, MX1, APOBEC3G, CAPZB, EVI2B, MAN1A2, NRBP1, RPS3A, DGKA, MSN, PARP8, HEXIM1, EIF4E, EEF1D, NMRK1, KDM2A, PTBP3, SMAD7, TMEM123, BCL11B, SSBP4, CD3D, HERC1, MPRIP, TAF7, MSI2, TSPAN14, PCED1B, RPL4, NOTCH2, PAFAH1B1, UBR2, PPP4C, CMTM6, CTLA4, TTC1, TIGIT, CSRNP1, CDKN1B, ACTG1, MLLT6, LAX1, RPS21, IRF2BP2, RPS27, MYO1F, PSMB4, STAT3, MBNL2, CCL20, CCNDBP1, TSPYL2, GIT2, ZBTB38, ACP5, LIMS1, PRDM11, TSHZ2, EPS15, FKBP5, UBE2D2, PHF11, MINDY2, RPL35, NDFIP1, RPL7A, PFDN5, ANKRD28, HCLS1, RGL4, CD81, ACAP1, SFXN1, STK10, ZNF217, HIF1A, HTATIP2, WASHC4, SEC11A, IL1R2, UBR5, VPS13C, S100A10, OXNAD1, LITAF, ITGB3, PIK3R1, MGST3, NICOL1, ASH1L, GIMAP7, FXYD5, CCR6, RPS6KA5, TIAM1, SEPTIN2, TOX2, CASP1, UBL3, SESN3, SSR4, TGOLN2, LRBA, CD4, DYNLL1, SUMO2, FAM107B, IFITM1, BCL2, RPL39, STAT4, PPP6R3, LDHB, LPIN2, SPPL2A, CACYBP, IL12RB1, N4BP1, RPL14, PBX4, BTF3L4, TBXAS1, CD6, GLIPR1, H3-3B, RTKN2, BCL6, PABPC1, ZNRF1, MGAT1, GPX1, ZC3H7A, CCR4, MIS18BP1, IGFBP4, SERP1, DUSP4, CD48, BCL3, PMAIP1, YWHAB, ANXA1, SAT1, DEK, SPTAN1, IFI16, RAB27A, F5, STT3B, NCKAP1L, RHOA, BATF, ACSL4, RPL26, CXCR6, NFATC2IP, PHTF2, MYL12A, TGFBR2, DUSP22, RPL37A, GYG1, EPB41, RPS27A, HSP90AA1, SCAND1, GRB2, PPP1R16B, IRF4, SLAIN2, KAT6B, TULP4, OTUD5, SOD1, RPL37, ITGB7, PREX1, SMDT1, HNRNPA3, TMEM243, GOLGB1, CITED2, CALM3, ST8SIA1, PEBP1, SUSD6, TXN, CCNG2, DDHD1, TBC1D4, NFKBIA, ELF1, PDCL3, PPM1G, CAPG, CUL3, HNRNPD, PTGER4, CHCHD10, BRD4, JAML, IER5, SLC25A46, HERPUD1, CHD3, MRFAP1L1, CHMP1B, EIF4EBP2, ACTR3, AKIRIN2, FKBP4, CXCR3, PLCB2, CD96, JAK3, UBC, SURF4, POLR3GL, FAM110A, PARP9, ZC3H12D, RASSF5, ROCK1, RPS23, XAF1, GNG5, ITM2A, INTS6, LCK, CISD2, EVI2A, CR2, RPL27, NOP10, NME2, CCDC85B, PTPN11, VDAC1, CAMK4, LAG3, SEC11C, ANXA2, YPEL5, ASXL2, SEC14L1, HOOK3, WAS, PHLDA1, IL6R, YWHAQ, TMIGD2, YPEL2, PICALM, SRSF10, YIPF5, RPL36, ATM, H4C3, RPS8, MRPS6, CD2, TPR, CBLB, LGALS1, PDE4D, INPP4A, SNX9, DHRS7, ITPKB, RESF1, RPL11, IL16, VAMP5, NR4A2, DDX17, G3BP2, RPS13, S1PR1, CNN2, STK17A, NFKB1, VCF1, MAST4, CD226, RPS7, TMC8, IL1R1, GZMM, ISG20, CCDC66, REST, DUSP21, HCST, CALCOCO2, B3GNT2, SHMT2, YTHDC2, TTC39C, RAPGEF1, RIPOR2, CHST11, PSMD1, PBXIP1, LAIR2, IQGAP1, CDK6, ITGA2B, CKLF, RPL5, PPP2R5C, VCP, RCAN3, CYBC1, CCT4, THEMIS2, POLR2A, APRT, PCM1, RPL3, STK17B, ZNF331, IL6ST, TRAT1, TRIM8, GIMAP1, ANXA11, PBRM1, RNF19A, FAAH2, NINJ1, DNAJB6, TNF, ZFP36L2, PSMC4, MYO9B, NR4A1, RPS2, NPTN, LY75, UBTF, SSR3, BIN1, TOP2B, PRRC2B, MAML2, SH3KBP1, IFI44, BTLA, RPS4X, CMTM7, HNRNPC, CYTIP, TGIF1, LSP1, IKZF3, PARP10, CCND3, PDE3B, PRPF40A, RAB11FIP1, NCOA1, NAMPT, TNKS, TLK1, ATP2A3, HDAC7, WTAP, DCP2, CREB3L2, RUNX2, BIRC3, CALR, CNOT1, SERBP1, SPOCK2, ZEB2, TLE3, HLA-DPB1, HLA-DRB5, HPRT1, ERH, RPS16, UCP2, FOSB, KLF12, SMCHD1, CD52, TPT1, NDUFA6, RPL29, EEF2, LPIN1, MIIP, ADRM1, ZNF281, ATP5F1B, GADD45G, SMS, SYPL1, PLIN2, ID2, ERCC5, SIRPG, KIF5B, LIMA1, ZMYM2, PAXX, SMAP2, TRIB2, TPP1, ZFP36L1, TM9SF2, NUFIP2, EPSTI1, DUSP16, TUBB4B, CCDC107, RORC, SERINC3, GATA3, RAB5IF, ETS1, RNF149, IGFLR1, ARPP19, RBM38, MDFIC, CNTRL, PSMA6, GNB1, TENT5C, RGS2, PTPN4, OGA, RASGRP2, ITPR1, SERPINB9, KLRB1, CELF2, RPL24, AHNAK, INPP4B, PDCD11, ETV6, ATRX, PHIP, PLCG1, EFCAB14, KCNA3, VIM, ASXL1, HSP90AB1, CXCR4, LGALS9, PIK3IP1, NUCB2, WNK1, FBLN7, CTSC, HSPB1, ARHGEF3, DCAF5, SGMS1, COX5A, SYNE2, APBB1IP, TC2N, RPL38, TAGAP, NIN, CD5, CD58, BACH1, IFT25, MACF1, GPRIN3, GSTK1, OGDH, SIK3, C19orf53, FAM13B, CD3E, SOCS3, SLC44A2, RPS18, TSEN54, GNAI2, GNAS, PAK2, YWHAH, GBP4, CYTH1, IL32, JUNB, GOLGA7, DOCK2, RNF139, ARRB2, RPL21, GFI1, CASP8, GBP2, TTN, RPL7, ANKRD12, AQP3, ZNF706, SMC4, TNFRSF14, LUZP1, CBL, IGF2R, RICTOR, GLS, UBASH3A, ARHGEF6, NCOA7, SMARCC2, DERL1, PDIA6, ADSL, ARID1A, PTPRCAP, PSMD8, RNASET2, RAP1B, PSMD11, P2RY8, WDR1, C14orf119, NDUFC1, TNIK, PPP4R3B, ARHGAP9, TUT7, OAS1, RORA, IL21R, GTF3C6, MYL6, LYST, BMAL1, SH3BGRL3, TLE5, CTNNB1, PTPN7, GBF1, SS18, PRMT2, RPL9, LPXN, CLTC, JUN, WAC, RUNX3, NAB1, IQGAP2, BZW1, EIF3J, RBM17, KMT2A, GSK3B, TGFB1, ABLIM1, USP47, RPS27L, IFI27L2, CAP1, ACTN4, MAP3K5, ZBTB44, ATP2B1, RPL28, UGCG, PPP1R18, NARF, GRSF1, EML4, GPR174, RHOG, FAM89B, GLIPR2, PABPC4, THADA, TMBIM6, HLA-DRA, PAIP2, PNISR, ARHGAP35, GRAMD1A, NIBAN1, REEP3, TUBA1C, SLA2, ITGAV, ENO1, LUC7L2, HDLBP, MTERF4, MYH9, SAMHD1, MAL, SH2D2A, MIEN1, LFNG, MAPKAPK2, PLAAT4, CD40LG, ZNF638, PNRC1, PSMD4, RPL30, HNRNPL, TMEM150A, OGT, HIVEP2, BUB3, MAP3K1, UBE2I, ITGB1, PRDM1, MAT2B, PLP2, KDM5A, PSD4, RAC1, BTG2, URI1, ANKRD44, UGP2, MICAL2, COMMD8, CD3G, ARHGDIB, HSPD1, DRAP1, BCL2L1, PSTPIP1, RPL35A, MGAT5, POU2F2, MT2A, UBA1, RPL27A, COPS6, RPS5, CXCL13, ZAP70, SETX, ISCU, ZNF831, RUNX1, NFKB2, PRDX3, GADD45B, NABP1, ASB2, COMT, SF3B3, SRGN, NAA50, MED15, TSPAN5, ATF7IP, EIF3F, UBE2H, PTPN22, SELPLG, SH3BGRL, TPM4, SYT11, PPP1CC, TAB2, SELL, SLFN5, RPL34, PTPN13, ADGRE5, ARL6IP5, ORMDL3, RPL22, P4HB, EIF3E, GIMAP4, ARHGEF12, SERF2, EEF1A1, PDCD4, ISG15, GPR183, NR3C1, EVL, MAF1, CD84, SNX5, PSMA5, CORO1B, PPP1CB, TNIP2, RPSA, PKM, NEDD9, MYO5A, PTPRJ, TERF2IP, IFITM2, LASP1, RPLP0, RAB11B, GADD45A, ALOX5AP, BAX, TUBA4A, NACA, GPCPD1, ARID5A, COX17, JADE2, SLC2A3, RAP1A, SORL1, MYO1G, STK4, NDFIP2, ITGA4, GRINA, RPL41, TMSB4X, CLTB, IL18R1, CD63, RPLP1, CCR8, RNF213, RPS15A, MAN1A1, CKAP2, CLTA, TPM3, CTSB, TMF1, KLF3, LCP2, UXT, ARPC2, C1GALT1
